Source: Rummagene, which extracts columns of genes from supplementary tables. Genes are given as human symbols even where the study used another organism, and not in the table's order.

Genes (9): APP BACE1 DLG4 GFAP IDE LDLR LRP1 PSEN1 SYP
Column: v1.xml-Table_3-Unnamed_0

Genes (8): APP BACE1 GFAP IDE LDLR LRP1 PSEN1 SYP
Column: v1.xml-Table_4-Unnamed_0

Paper: PMC3612369
